Source: Rummagene, which extracts columns of genes from supplementary tables. Genes are given as human symbols even where the study used another organism, and not in the table's order.

Genes (105): CSE1L, SLC25A3, NUP160, NUP133, XPO5, SGPL1, TMX1, GEMIN7, HSD17B12, ATP5F1B, H4C1, PCNA, PRKDC, PANK4, MTDH, RANBP2, MMS19, PPP6R1, EIF2B4, RPN1, TUBB2B, ALDH3A2, FKBP8, VCP, IPO7, BZW1, PSMC2, CPVL, NUP85, PSMD10, ERCC2, SNRNP70, PSMC1, ARL1, IRS4, DDX20, OSBPL8, CAND1, SPTLC1, SLIRP, ATP2A2, RCN2, MAP1B, XPO1, SMC2, ACADM, TECR, DNAJA2, GEMIN4, TUBB4A, ATP1A1, EIF2B3, TUBB6, PSMD1, BANF1, IPO5, SMN1, NUP107, AIFM1, MDN1, ACADSB, PSMD2, LRPPRC, MAPK6, CCAR2, HAT1, SPTLC2, HACL2, MSH6, XPOT, AFG3L2, TNPO1, NDUFA9, RSAD2, SMC4, GEMIN8, TIMM50, GCN1, PRKAR1A, PGRMC1, GBF1, EMD, SNRPD2, LTN1, CNP, HACD3, KPNB1, GEMIN6, BAG2, SAAL1, STRAP, DNAJA1, EIF2B5, CAD, PPP6C, PFKL, ANKRD28, TRIP13, SNRPF, DDB1, TUBB2A, CTSB, ILF2, NUP93, PGAM5
Column: JVI.01751-17_zjv001183204sd1.xlsx-Blad1-Unnamed_1
Caption: Supplemental material

Genes (8): ERCC2, MAP1B, TUBB4A, ALDH3A2, PDCD6, HACL2, MMS19, CAD
Column: JVI.01751-17_zjv001183204sd1.xlsx-Blad1-Unnamed_5
Caption: Supplemental material

Paper: PMC5730767
